Gene lists read by software from the paper's tables and supplementary files (Rummagene). Names were converted to human gene symbols, whatever the organism studied; row order is not kept.

Genes (229): ACER3 ADD3 ADK AKT3 ANKRD17 ANO6 ANTXR2 AP3B1 ARB2A ARHGAP15 ARHGAP24 ARL15 ASCC3 ATF6 ATF7IP ATG7 ATOSA AUTS2 BABAM2 BACH2 BANK1 BAZ2B BBX BCAS3 BCL11A BCL11B BCL2 BMP2K CAMK2D CAMK4 CAMKMT CASK CBLB CCDC91 CCND3 CCSER1 CD55 CDK13 CDK14 CDK19 CDYL CLEC7A CNOT2 COBLL1 COMMD10 COP1 CPNE8 CPPED1 CPQ CPVL DENND1A DIAPH2 DIP2B DLG1 DMXL1 DMXL2 DPYD DYM EBF1 EIF4G3 EML4 ERBIN ETV6 EVI5 EXOC4 EXT1 FAM117B FBXL17 FBXL5 FBXW7 FCHSD2 FNDC3A FOXP1 FRY FUT8 FYB1 GLS GMDS GNAQ GRK3 GSK3B HIVEP2 IKZF1 IL15 IMMP2L ITFG1 ITPR2 JAK2 KDM6A KYNU LCORL LMBRD1 LPP LRMDA LRRK2 LYST MAML2 MAML3 MAP3K1 MAP4K4 MAPK14 MBD5 MBNL1 MCTP1 MEF2A MEF2C MEGF9 MGAT5 MICU1 MKLN1 MLLT3 MPP7 MYCBP2 NCALD NCOA1 NCOA3 NEK7 NR3C2 NSMCE2 OSBPL10 PACS1 PAG1 PBX3 PCNX1 PDE3B PDE4D PDE7A PDLIM5 PHF21A PHKB PICALM PIK3CB PIP4K2A PLCB1 PLCG2 PLCL1 PLCL2 PLEKHG1 PLXDC2 PPM1L PPP3CA PPP3CC PPP3R1 PRKCA PRKCB PTEN PTPN12 RAD51B RALGAPA2 RALGPS2 RAPGEF6 RASSF3 RB1 RELCH RERE RFX3 RICTOR RIPOR2 RNF111 RNF13 RNF144B RPS27A RPS6KC1 RSF1 RSRC1 SBF2 SERINC5 SESN3 SESTD1 SETBP1 SKAP2 SNX13 SOS1 SPIDR SPPL3 SRPK2 SSBP2 ST6GALNAC3 ST8SIA4 STK3 STX7 STXBP5 SUMF1 SWAP70 TBC1D5 TBC1D9 TBL1XR1 TCF4 TET2 TEX14 TLR2 TMEM131 TMEM131L TMTC2 TNFAIP8 TPD52 TPK1 TRPS1 TTC39C UBAC2 UBE2E2 UBE2W UBR3 USP15 USP25 USP32 USP6NL UVRAG VAV3 VCAN VMP1 VOPP1 VPS13B VPS8 VTI1A WDFY3 WDFY4 WDR7 WDR70 ZBTB20 ZCCHC7 ZEB1 ZFAND6 ZMYM2 ZNF148 ZNF407 ZNF609 ZNF804A ZSWIM6
Column: 42003_2026_10518_MOESM3_ESM.xlsx-Sup_Data7-Unnamed_1

Paper: PMC13649784 (part 2 of 2)
